Gene lists read by software from the paper's tables and supplementary files (Rummagene). Names were converted to human gene symbols, whatever the organism studied; row order is not kept.

Genes (18): SLC17A3, MMUT, MTR, CD320, TCN2, CBS, MMACHC, MMAA, FUT2, CUBN, MTHFR, ABCD4, TCN1, NOX4, ALPL, CLYBL, DPEP1, FOLR3
Column: DataSheet_1.xls-Supplementary_table_3-Unnamed_3

Paper: PMC11150916
